Gene lists read by software from the paper's tables and supplementary files (Rummagene). Names were converted to human gene symbols, whatever the organism studied; row order is not kept.

Genes (32): ADCY9, ATM, CLCA1, CREBBP, CS, CYP2A6, DGKI, EGFR, HEXA, HMGCS2, IDH3B, JAK1, LCLAT1, MAN2A2, NR3C1, NRAS, OR4N4, PAPSS2, PGM2, PIK3CA, PLD1, POLR1A, PRKCE, PRKCZ, PRKX, PRPS2, PTEN, RB1, RRM2, TP53, TPH2, UGT2B17
Column: v1.xml-Table_1-gene

Paper: PMC3863681
